Paper: PMC11257858
Source: Rummagene, which extracts columns of genes from supplementary tables. Genes are given as human symbols even where the study used another organism, and not in the table's order.

Column: DataSheet_1.pdf-0-Unnamed_0
Genes (9): STAT1, NONO, IFNA2, IFNL1, TREX1, ETV3, ETV6, IRF7, IRGM

Column: DataSheet_1.pdf-1-Master
Genes (8): IFNA2, IRF7, ETV3, NONO, CGAS, IFNL1, ETV6, IRGM

Column: DataSheet_1.pdf-1-Unnamed_1
Genes (7): ETV3, ETV6, IFNL1, NONO, IRGM, IRF7, IFNA2

Column: DataSheet_1.pdf-2-ID; DataSheet_1.pdf-2-Genes_in_dataset
Genes (19): IFNB1, PARP14, CASP1, CASP4, CD274, IFITM1, TLR3, UBA7, IFNL1, IFITM3, CEACAM1, SAMHD1, TRIM56, KCNG1, IFIH1, IFNL2, USP18, STAT1, PARP12

Column: DataSheet_1.pdf-3-Upstream_Regulator
Genes (8): IRGM, CSF1, TREX1, ETV6, ETV3, TNF, IFNL1, NONO

Column: DataSheet_1.pdf-4-Master_Regulator
Genes (6): IRGM, ETV3, MFN2, NONO, ILRUN, IFNL1

Column: DataSheet_1.pdf-5-ID; DataSheet_1.pdf-5-Genes_in_dataset
Genes (50): IRF6, CD274, MX1, GBP1, IFITM1, STAT2, OASL, SP100, TRIM14, EIF2AK2, TLR3, CASP1, TRPV2, TRIM25, TAP1, RPS10, TLR2, RIGI, IFI27, MYD88, PARP14, USP18, SAMHD1, RSAD2, DCLK1, OAS3, NLRC5, ISG15, PARP12, DHX58, ISG20, IFI6, LGALS9, TRIM5, IFIT1, STAT1, IFITM3, HERC5, SP110, OAS1, UBE2L6, TDRD7, BST2, PML, ZNFX1, IFIH1, MX2, TNFSF10, IRF7, TRIM21
